Paper: PMC10573446
Source: Rummagene, which extracts columns of genes from supplementary tables. Genes are given as human symbols even where the study used another organism, and not in the table's order.

Column: ijms-24-14812.nxml--TF_ID
Caption: regulators of the expressions of many genes related to endometrial development, as shown in **Table 1**  Top 10 predicted binding motifs in the open chromatin regionNFYANFYBDuxLBX2MSX1Nkx2-5(var.2)EN1Lhx8Msx3GBX2
Genes (6): EN1, GBX2, LBX2, MSX1, NFYA, NFYB
